Paper: PMC9300892
Source: Rummagene, which extracts columns of genes from supplementary tables. Genes are given as human symbols even where the study used another organism, and not in the table's order.

Column: fimmu-13-827506.nxml--Variables
Caption: BATF3, IRF4, IRF8, ZEB2, ID2, KLF4, E2-2, and IKZF1 (39, 40). As shown in **Table 1**  The correlation of four mRNA vaccine targets with biomarkers of dendritic cell in TCGA cohortRhoBATF3IRF4IRF8ZEB2ID2KLF4E2−2IKZF1
Genes (8): BATF3, IRF8, KLF4, RHOD, ID2, ZEB2, IKZF1, IRF4
